Paper: PMC11395594
Gene lists read by software from the paper's tables and supplementary files (Rummagene). Names were converted to human gene symbols, whatever the organism studied; row order is not kept.

Column: ijms-25-09514.nxml-Table_4-Gene_Name
Genes (8): C1QC, COX8C, CPSF3, MPDU1, PABPC3, TCN1, WDR83, ZBED4
